Paper: PMC9631628
Source: Rummagene, which extracts columns of genes from supplementary tables. Genes are given as human symbols even where the study used another organism, and not in the table's order.

Column: advancesADV2022007952-suppl2.xlsx-Suppl_table_3-Unnamed_1
Caption: Click here for additional data file
Genes (436): ABI3 ACAP1 ACTG1 ACTN1 ACY3 AHNAK AIF1 ALOX5AP AMD1 AMPD1 ANKRD12 ANKRD28 ANXA1 ANXA6 APEX1 APLP2 APP ARL4C ARMH1 ASAH1 ATP2B1 B2M BANK1 BATF3 BCL11A BEX3 BLK BTF3 BTG1 C12orf75 C19orf38 C1QTNF4 CACNA2D4 CALM1 CAPG CAT CAVIN2 CBX4 CCDC191 CCDC50 CCDC88A CCL4 CCL5 CCNL1 CD19 CD2 CD22 CD24 CD247 CD27 CD2AP CD34 CD37 CD3D CD3E CD3G CD48 CD52 CD6 CD69 CD7 CD72 CD74 CD79A CD79B CD81 CD82 CD93 CD99 CDC42SE2 CDK6 CDKN1C CEBPA CEBPB CEBPD CEMIP2 CFD CFP CHD9 CHML CHPF CIB2 CIBAR1 CIBAR2 CIRBP CLEC11A CLEC12A CLEC2D CLEC4C CLEC7A CLIC3 CLPTM1L CNRIP1 COTL1 COX5A CRELD2 CSF1R CST7 CSTA CTHRC1 CTNNB1 CTSD CTSS CTSW CX3CR1 CXCL8 CYB561A3 CYTL1 DBI DDX24 DDX6 DERL3 DNAJB9 DPEP1 DPYSL2 DUSP2 EBF1 EBPL EEF1B2 EGFL7 EIF1 EIF3E EML4 ENO1 ENPP2 ERLEC1 ETS1 EVL EZR FAM177A1 FCER1G FCGR3A FCN1 FCRL1 FCRL5 FCRLA FGL2 FGR FHL2 FKBP11 FKBP2 FLT3 FOS FOSL2 FOXP1 FTH1 FTL FUS G0S2 GABARAPL1 GAPDH GAS6 GATA1 GATA2 GFI1B GLUL GNA15 GPCPD1 GRAMD1B GSN GSTP1 GZMA GZMB GZMM H3-3B HBA2 HBB HBD HBEGF HCK HCST HERPUD1 HIF1A HINT1 HLA-A HLA-C HLA-DMB HLA-DPA1 HLA-DPB1 HLA-DQA1 HLA-DQB1 HLA-DRA HLA-DRB1 HMGA1 HMOX1 HNRNPA1 HNRNPA2B1 HNRNPH1 HNRNPU HOPX HOXA9 HRK HSP90AB1 HSP90B1 IER3 IFITM2 IFITM3 IGFBP7 IGSF6 IL2RA IL2RG IL32 IL3RA IL7R IMPDH2 IRF2BP2 IRF4 IRF7 IRF8 ITGA2B ITGAX ITGB7 ITM2C JARID2 JCHAIN JSRP1 JUNB KCNE5 KCNN3 KLF1 KLF2 KLRD1 LAMP5 LAPTM4B LAPTM5 LAT LCK LDHB LEPROT LEPROTL1 LGALS1 LGMN LILRA1 LILRA4 LILRA5 LILRB1 LILRB2 LIMD2 LIMS1 LMAN1 LMNA LRRC25 LST1 LTB LXN LY86 LYPD2 LYZ MAFB MANF MAP1A MAPKAPK2 MBOAT7 MCL1 MEST MGAT4A MGST1 MKNK2 MPIG6B MPO MS4A1 MS4A4A MS4A7 MSRB3 MYADM MYDGF MYL12A MZB1 NAMPT NEIL1 NEU4 NIBAN3 NKG7 NOP53 NPM1 NPW NRIP1 NUCB2 OAS1 OPN3 P2RX5 PABPC1 PACSIN1 PAX5 PCDH9 PDCD4 PDIA4 PEBP1 PECAM1 PHIP PHLDA1 PIK3IP1 PIK3R1 PILRA PLAAT4 PLAUR PLD4 PLP2 PLPP5 POU2AF1 PPIB PPP1R14B PPP2R5C PRDX4 PRF1 PRKAR2B PRRC2C PRSS57 PTGDS PTGIS PTMA PTPRC RAB11FIP1 RALGPS2 RAP1B RBM38 RBM39 RGCC RGS18 RHAG RHOC RNF125 RORA RPL12 RPL27A RPL7 RPL7A RPL8 RPLP0 RPLP1 RPS11 RPS18 RPS20 RPS24 RPS26 RPS27 RPS29 RPS3 RRAS RUBCNL RUNX3 S100A10 S100A11 S100A12 S100A8 S100A9 SAMD3 SAMHD1 SARAF SAT1 SBDS SCIMP SCNN1B SCPEP1 SCT SDC1 SDF2L1 SEC11C SEC61B SECTM1 SELENOK SELENOM SELENOS SERPINA1 SERPINB1 SERPINF1 SFPQ SFT2D2 SGK1 SHD SIGLEC10 SKAP1 SLC15A4 SLC31A2 SLC40A1 SLC44A1 SLC7A7 SMIM24 SMIM3 SMPD3 SOX4 SPAG4 SPCS2 SPI1 SPIB SPINK2 SPOCK2 SRGN SRSF7 SSR3 SSR4 STK17A SYNE2 TAL1 TALDO1 TCF4 TCF7L2 TCL1A TGFB1 TIMP1 TLE4 TLE5 TMSB4X TNFAIP3 TNFRSF13C TNFRSF17 TNFRSF1B TNFSF10 TPM1 TPM2 TRAF4 TREM1 TSC22D1 TSPAN13 TUBA1B TUBB TXN TXNDC15 TXNDC5 TYMP UGCG UPK3A UPP1 UQCRB VAMP2 VCAN VEGFA VIM VMO1 VPREB1 VPREB3 WARS1 XBP1 ZEB2 ZFP36L2 ZNF503

Column: advancesADV2022007952-suppl2.xlsx-Suppl_table_3-Unnamed_2
Caption: Click here for additional data file
Genes (444): ABI3 ACAP1 ACTG1 ACTN1 ACY3 AHNAK AIF1 ALOX5AP AMD1 AMPD1 ANKRD12 ANKRD28 ANXA1 ANXA6 APEX1 APLP2 APP ARL4C ARMH1 ASAH1 ATP2B1 B2M BANK1 BATF3 BCL11A BEX3 BLK BTF3 BTG1 C12orf75 C19orf38 C1QTNF4 CACNA2D4 CALM1 CAPG CAT CAVIN2 CBX4 CCDC191 CCDC50 CCDC88A CCL4 CCL5 CCNL1 CD19 CD2 CD22 CD24 CD247 CD27 CD2AP CD34 CD37 CD3D CD3E CD3G CD48 CD52 CD6 CD69 CD7 CD72 CD74 CD79A CD79B CD81 CD82 CD93 CD99 CDC42SE2 CDK6 CDKN1C CEBPA CEBPB CEBPD CEMIP2 CFD CFP CHD9 CHML CHPF CIB2 CIBAR1 CIBAR2 CIRBP CLEC11A CLEC12A CLEC2D CLEC4C CLEC7A CLIC3 CLPTM1L CNRIP1 COTL1 COX5A CRELD2 CSF1R CST7 CSTA CTHRC1 CTNNB1 CTSD CTSS CTSW CX3CR1 CXCL8 CYB561A3 CYTL1 DBI DDX24 DDX6 DERL3 DNAJB9 DPEP1 DPYSL2 DUSP2 EBF1 EBPL EEF1B2 EGFL7 EIF1 EIF3E EML4 ENO1 ENPP2 ERLEC1 ETS1 EVL EZR FAM177A1 FCER1G FCGR3A FCN1 FCRL1 FCRL5 FCRLA FGL2 FGR FHL2 FKBP11 FKBP2 FLT3 FOS FOSL2 FOXP1 FTH1 FTL FUS G0S2 GABARAPL1 GAPDH GAS6 GATA1 GATA2 GFI1B GLUL GNA15 GPCPD1 GRAMD1B GSN GSTP1 GZMA GZMB GZMM H3-3B HBA2 HBB HBD HBEGF HCK HCST HERPUD1 HIF1A HINT1 HLA-A HLA-C HLA-DMB HLA-DPA1 HLA-DPB1 HLA-DQA1 HLA-DQB1 HLA-DRA HLA-DRB1 HMGA1 HMOX1 HNRNPA1 HNRNPA2B1 HNRNPH1 HNRNPU HOPX HOXA9 HRK HSP90AB1 HSP90B1 IER3 IFITM2 IFITM3 IGFBP7 IGSF6 IL2RA IL2RG IL32 IL3RA IL7R IMPDH2 IRF2BP2 IRF4 IRF7 IRF8 ITGA2B ITGAX ITGB7 ITM2C JARID2 JCHAIN JSRP1 JUNB KCNE5 KCNN3 KLF1 KLF2 KLRD1 LAMP5 LAPTM4B LAPTM5 LAT LCK LDHB LEPROT LEPROTL1 LGALS1 LGMN LILRA1 LILRA4 LILRA5 LILRB1 LILRB2 LIMD2 LIMS1 LMAN1 LMNA LRRC25 LST1 LTB LXN LY86 LYPD2 LYZ MAFB MANF MAP1A MAPKAPK2 MBOAT7 MCL1 MEST MGAT4A MGST1 MKNK2 MPIG6B MPO MS4A1 MS4A4A MS4A7 MSRB3 MT-ATP6 MT-CO2 MT-CO3 MT-ND1 MT-ND2 MT-ND3 MT-ND4 MYADM MYDGF MYL12A MZB1 NAMPT NCOR2 NEIL1 NEU4 NIBAN3 NKG7 NOP53 NPM1 NPW NRIP1 NUCB2 OAS1 OPN3 P2RX5 PABPC1 PACSIN1 PAX5 PCDH9 PDCD4 PDIA4 PEBP1 PECAM1 PHIP PHLDA1 PIK3IP1 PIK3R1 PILRA PLAAT4 PLAUR PLD4 PLP2 PLPP5 POU2AF1 PPIB PPP1R14B PPP2R5C PRDX4 PRF1 PRKAR2B PRRC2C PRSS57 PTGDS PTGIS PTMA PTPRC RAB11FIP1 RALGPS2 RAP1B RBM38 RBM39 RGCC RGS18 RHAG RHOC RNF125 RORA RPL12 RPL27A RPL7 RPL7A RPL8 RPLP0 RPLP1 RPS11 RPS18 RPS20 RPS24 RPS26 RPS27 RPS29 RPS3 RRAS RUBCNL RUNX3 S100A10 S100A11 S100A12 S100A8 S100A9 SAMD3 SAMHD1 SARAF SAT1 SBDS SCIMP SCNN1B SCPEP1 SCT SDC1 SDF2L1 SEC11C SEC61B SECTM1 SELENOK SELENOM SELENOS SERPINA1 SERPINB1 SERPINF1 SFPQ SFT2D2 SGK1 SHD SIGLEC10 SKAP1 SLC15A4 SLC31A2 SLC40A1 SLC44A1 SLC7A7 SMIM24 SMIM3 SMPD3 SOX4 SPAG4 SPCS2 SPI1 SPIB SPINK2 SPOCK2 SRGN SRSF7 SSR3 SSR4 STK17A SYNE2 TAL1 TALDO1 TCF4 TCF7L2 TCL1A TGFB1 TIMP1 TLE4 TLE5 TMSB4X TNFAIP3 TNFRSF13C TNFRSF17 TNFRSF1B TNFSF10 TPM1 TPM2 TRAF4 TREM1 TSC22D1 TSPAN13 TUBA1B TUBB TXN TXNDC15 TXNDC5 TYMP UGCG UPK3A UPP1 UQCRB VAMP2 VCAN VEGFA VIM VMO1 VPREB1 VPREB3 WARS1 XBP1 ZEB2 ZFP36L2 ZNF503

Column: advancesADV2022007952-suppl2.xlsx-Suppl_table_7-Unnamed_4
Caption: Click here for additional data file
Genes (37): ACD ARID1A ASXL1 ATG2B ATM BRD4 CBL CCND3 CEBPA CREBBP CSF3R CUX1 DNMT3A EP300 ETV6 FLT3 IDH1 IDH2 JAK1 KMT2A KMT2C KRAS MED12 NPM1 NRAS PHF6 PLEKHG5 PTPN11 RAD21 RUNX1 SETBP1 SF1 SRSF2 STAG2 TET2 WT1 XPO1
